Paper: PMC5072346
Gene lists read by software from the paper's tables and supplementary files (Rummagene). Names were converted to human gene symbols, whatever the organism studied; row order is not kept.

Column: 13073_2016_361_MOESM6_ESM.xlsx-Table_S2-Unnamed_20
Genes (666): ABCB6, ABCC1, ABCF1, ABHD12B, ABHD14A, ABHD16B, ABHD8, ABLIM1, ABR, ABTB1, ACSF3, ACTRT2, ADAM19, ADAM8, ADAMTSL5, ADAP1, ADARB1, ADCK5, ADCY6, ADGRA1, ADGRL2, ADPRHL1, AKT1, ALDOA, ALYREF, ANGPT2, ANK2, ANKLE2, ANKMY2, ANKRD11, ANKRD28, ANKRD63, ANKRD9, ANKS3, AP3D1, AP5S1, AP5Z1, APCDD1, ARAP1, ARHGAP45, ARHGDIA, ARHGEF1, ARHGEF10L, ARL6IP4, ARPC1B, ARV1, ASPSCR1, ATG4B, ATN1, ATP11A, ATP4B, ATP5MJ, AXIN1, BAG6, BAIAP2, BAIAP3, BEGAIN, BHLHA15, BIN1, BRD9, C11orf21, C12orf43, C1QL2, C1QTNF8, C1orf174, C20orf204, C6orf47, C8orf82, C9orf50, CACNA1H, CALD1, CALML6, CAMK2G, CAPS, CARHSP1, CASKIN1, CASZ1, CATSPERQ, CBARP, CBX1, CBX6, CCDC102A, CCDC167, CCDC88B, CCDC88C, CCND1, CCND2, CCNL2, CD82, CD83, CDC42BPB, CDH18, CDH23, CDK1, CENPT, CERK, CFAP184, CFAP91, CHD5, CHERP, CHFR, CHGA, CHRNA10, CHST12, CHST14, CIT, CKM, CLASRP, CLCN7, CLIC1, CLK3, CLPTM1L, CMTM2, CNR1, COA5, COL6A1, COL9A2, COL9A3, COMT, COQ3, COX7B2, CREBBP, CRIP2, CSK, CSNK1G2, CTBP1, CTBS, CTNNB1, CTRL, CTU1, CUL4A, CUTA, CYB561, CYTH1, D2HGDH, DAD1, DAXX, DCTD, DCUN1D1, DCUN1D2, DDX17, DDX39A, DEDD2, DEFB131A, DENND3, DENND4B, DFFB, DGAT1, DHCR7, DHX37, DHX58, DIDO1, DIP2C, DISC1, DNAH17, DNAJB6, DNAJC4, DNASE1L2, DOC2A, DOK2, DOK3, DUSP3, DYNC1H1, EBF3, EDEM2, EDNRB, EEF1A2, EEF1D, EGFL8, EGLN2, EHD1, EHMT2, EIF3B, EIF4G3, ELL, EMC4, EMC8, EOGT, EP400, EPHX3, EPN1, EPS8L2, EQTN, ERH, ERICH1, ESAM, ESPNL, ESYT2, EXOC7, EXT2, EYA4, FAM110A, FAM193B, FAM20C, FAM222A, FANCE, FASN, FBRS, FBXL19, FES, FGR, FKRP, FLT1, FLT3, FNDC11, FOXD2, FOXK1, FOXK2, FSCN1, FUOM, FZD9, GAA, GABARAPL2, GABRA2, GABRB1, GAK, GALNT9, GAPVD1, GEMIN4, GET4, GFI1, GJD4, GLI2, GNA12, GNG13, GOLGA3, GOLPH3, GPER1, GPR132, GPR146, GPR37L1, GPT, GRAMD4, GRK6, GSE1, GTF3C1, GTPBP4, GZF1, HAGHL, HAS3, HDAC11, HDAC9, HDGFL2, HECTD4, HECW1, HGS, HIP1R, HMGB2, HPN, HRH3, HSD17B1, HSPB6, IBA57, ICA1, IFITM10, IFT140, IGF1R, IGF2R, IGFLR1, IGHMBP2, IGSF6, IKBKE, IL12RB2, IL36R, IMPDH1, INF2, ING1, INPP4B, INPP5A, INS-IGF2, INSL3, IQCE, IRF7, IRGQ, ITPRIP, JAKMIP3, JARID2, JMJD8, KAZN, KBTBD11, KCNC4, KCNK17, KCNK7, KCTD12, KCTD15, KDM2B, KDM4B, KIAA0319L, KIRREL1, KLF1, KLHDC4, KLHL21, KNDC1, KRT76, KRTCAP3, KSR1, LAD1, LAMP1, LEAP2, LHPP, LHX1, LIN7B, LMF1, LONP1, LPAR5, LPCAT1, LRFN3, LRFN4, LRP8, LRRC14B, LRRC37A, LRRC56, LRRFIP1, LRRK1, LRSAM1, LSM14B, LTBP3, LY6G5B, LYPLAL1, MAD1L1, MAFA, MAP7D1, MATCAP1, MATCAP2, MATN1, MBOAT2, MBP, MCM5, MCOLN1, MDP1, MEGF6, MEGF8, MEIS2, MEX3B, MFHAS1, MGAT4B, MIB2, MICA, MLXIP, MPC1, MPST, MROH1, MRPL23, MRPL28, MRPL33, MS4A5, MSH4, MSRB1, MTA1, MTCL2, MTG2, MTNR1A, MTOR, MVD, MYADM, MYH10, MYO1C, MYO7B, MYO9B, NAA60, NADK, NADSYN1, NAGPA, NAT14, NAXD, NCLN, NCOR2, NDUFAF1, NDUFAF8, NDUFS6, NDUFV1, NEIL1, NELFA, NEU1, NFATC1, NGFR, NHERF2, NIFK, NINJ1, NKX6-2, NME2, NME3, NOB1, NOTCH1, NPB, NPR1, NQO2, NR2F2, NRROS, NSD2, NUDT1, NUDT16L1, NXN, OAZ2, ODF2L, OPA3, OR1D5, ORAI1, OS9, OSBPL5, OTUB1, OTUD4, P2RX7, P4HB, PANK4, PAPLN, PCBD1, PCYT2, PDAP1, PDCD6, PDE4C, PDGFA, PDIA2, PEAK3, PEX10, PEX7, PFKP, PGAM5, PGS1, PHLDB3, PIEZO1, PIK3R2, PIK3R6, PISD, PITPNM3, PKDCC, PKN3, PLCH2, PLEC, PLEKHB2, PLEKHF1, PLEKHG6, PLIN4, PLXNA2, PML, PODXL2, POLD1, POLE, POP7, POU5F1, PPM1F, PPP1R27, PPP1R3A, PPP2R2C, PPP2R2D, PPP6R2, PPP6R3, PRDM15, PRKAR1B, PRKCZ, PRMT2, PROZ, PRR5L, PRSS27, PRSS55, PRSS57, PTPN18, PUS1, PWWP2B, PYCR1, QRFP, RAB11FIP1, RAB11FIP3, RAB35, RAB5B, RAD9A, RADIL, RAI1, RAMP1, RASA3, RBCK1, RBM14, RBM15B, RCC2, RCOR2, RCOR3, RDH10, REEP4, REPIN1, REXO1, RGL2, RHBDD2, RIMS3, RINL, RNF207, RNFT2, RPA1, RPL23, RPL36, RPTOR, RRBP1, RRP1B, RTL6, RUNX3, RUVBL1, SBK2, SCRIB, SDF4, SEC14L1, SEC16A, SEC31B, SEMA4C, SERPIND1, SETBP1, SFSWAP, SGTA, SH2B2, SH2B3, SH2D3A, SIK1, SKI, SLC16A3, SLC25A10, SLC25A31, SLC26A1, SLC2A4RG, SLC35E2B, SLC38A10, SLC39A14, SLC45A4, SLC4A11, SLC6A19, SLC9A1, SLC9D1, SLCO4A1, SLIT1, SLX9, SMAD7, SMARCA4, SMARCAL1, SMIM29, SMIM5, SNRNP70, SP5, SP9, SPACA6, SPC24, SPG7, SPMAP2, SPOCK2, SPSB1, SPTBN4, SPTBN5, SRCIN1, SSH1, SSH2, ST3GAL4, STAB1, STAC3, STK10, STX10, SUN1, SYF2, SYNE2, SYNJ2, SYT3, SYT7, SYTL1, TAF12, TANGO2, TAOK2, TBC1D14, TBC1D22A, TBC1D24, TBCD, TBX2, TCEA2, TCIRG1, TEX261, TFAP2E, TFDP1, TFPI2, TGFB1, THAP3, TIGD3, TIMM13, TLE3, TLL2, TMCO4, TMEM106C, TMEM185B, TMEM190, TMEM200A, TMEM208, TMEM219, TMEM41A, TMEM60, TMEM64, TNFAIP2, TNFRSF4, TNK2, TNRC18, TOLLIP, TONSL, TOP1MT, TOR4A, TP73, TPM1, TPRG1L, TRAF3IP2, TRAP1, TRAPPC12, TRAPPC2L, TRIM56, TRIM65, TRIO, TRPT1, TSPAN14, TSR3, TST, TUBB3, TUBB6, TUBGCP3, UBE2I, UBTF, ULK1, ULK2, UNC13D, UNC93B1, UNG, UNKL, UPF1, USP36, USP40, UTS2R, VARS2, VAV2, VEGFB, VEZF1, VPS52, VTN, WDR27, WDR90, WDR97, WNT3, WRAP73, XAB2, XXYLT1, YJEFN3, ZAP70, ZBED4, ZBTB22, ZBTB42, ZC3H18, ZFPM1, ZFYVE19, ZFYVE28, ZIC5, ZNF219, ZNF354A, ZNF469, ZNF513, ZNF526, ZNF574, ZNF598, ZNF668, ZNF672, ZNF696, ZNF747, ZNF750, ZNF764, ZNF783, ZNF784, ZNF865, ZSWIM9, ZZZ3

Column: 13073_2016_361_MOESM6_ESM.xlsx-Table_S2-Unnamed_36
Genes (420): ABCA7, ABCB6, ABHD14A, ABHD16B, ABHD8, ADAM19, ADAMTSL5, ADARB2, ADCK5, ADCY9, ADGRL2, ADPRHL1, AGAP3, AGRN, ALYREF, ANKLE2, ANKMY2, ANKRD11, ANKRD28, ANKRD9, ANKS3, ANLN, ANTXR2, AOPEP, AP5S1, AP5Z1, APCDD1, ARAP1, ARL8A, ARPC1B, ARV1, ASPSCR1, BAIAP3, BHLHA15, BRD1, BRD4, C12orf43, C1QL2, C1orf174, CAPN1, CARD11, CARM1, CARS2, CASKIN1, CATSPERQ, CAVIN1, CBX6, CCDC102A, CCDC167, CCDC40, CCDC88B, CCDC88C, CCND1, CCND2, CDC42BPB, CDH23, CERK, CFAP91, CHERP, CHRNA10, CHST12, CHST14, CHTF18, CIT, CLASRP, CLIC1, CLPTM1L, CLYBL, CMTM2, COA5, COL6A1, COL9A2, COQ3, COX7B2, CRAMP1, CRYL1, CSNK1G2, CSNK2B, CTBS, CTRL, CTU1, DAD1, DCUN1D1, DCUN1D2, DDX39A, DENND3, DENND4B, DHX37, DIP2C, DNAH17, DNAJB6, DOC2A, DOK2, DUSP3, DYNC1H1, E4F1, ECE1, EEF1A2, EEF2, EGFL8, EHD1, EHD4, ELL, EMC4, EML2, EOGT, EP400, ERICH1, ERN1, ESAM, ESYT2, FAM20C, FAM222A, FAM53B, FANCE, FASN, FBRS, FBRSL1, FBXL19, FHOD1, FLT3, FNDC11, FOXK1, FOXK2, FSCN1, FZD9, GABARAPL2, GABRB1, GAK, GALNS, GEMIN4, GET4, GLI2, GOLGA3, GPANK1, GPR132, GPT, GTF2H4, GTF3C1, GTPBP4, GZF1, H6PD, HECTD4, HECW1, HGS, HSD17B1, HSF1, HSPB6, IBA57, IFT140, IGF1R, IGF2R, IGHMBP2, IL12RB2, IL17D, IL36R, ING5, INPP5A, INSL3, IRGQ, ITPRIP, JAKMIP3, JARID2, KBTBD11, KCTD12, KCTD5, KDM4B, KIRREL3, KLF1, KLHDC4, KLHL21, KNDC1, KRT76, KSR1, LAD1, LAMP1, LEAP2, LGI3, LHX1, LIG1, LMF1, LONP1, LPCAT1, LRFN3, LRP5, LRRC56, LRRK1, LSM14B, LYPLAL1, LZTR1, MACROD1, MAN2C1, MAP3K11, MAP7D1, MARK4, MAST3, MATN1, MBOAT2, MC1R, MCM2, MCM5, MCOLN1, MCPH1, MDP1, MEGF6, MEGF8, MEX3B, MFHAS1, MICA, MLXIP, MMP24, MOB3B, MPC1, MRPL12, MRPL23, MS4A5, MSH4, MSRB1, MTA1, MTG2, MTNR1A, MTOR, MVD, MYH9, MYO1D, MYO7B, NACC1, NADK, NADSYN1, NAGPA, NAT14, NAXD, NCLN, NDUFAF1, NDUFAF8, NDUFS6, NECAB1, NELFA, NGFR, NIFK, NINJ1, NOB1, NOTCH1, NPR1, NR1H2, NRROS, NSD2, NXN, OGFR, ORAI1, P2RX7, P4HB, PANK4, PAPLN, PARD3, PCBD1, PCYT2, PEAK3, PEX7, PFKP, PGAP6, PGS1, PHLDB3, PIEZO1, PITPNM2, PITX1, PKN3, PLEKHF1, PLIN5, PLPPR3, PLXNA2, POLE, POP7, PPM1F, PPP1R27, PPP1R3A, PPP6R2, PROZ, PRPF6, PRR14L, PRRC2A, QRFP, RAB5B, RAD9A, RADIL, RAI1, RAMP1, RASA3, RBM14, RBM15B, RDH10, REXO1, RIMS3, RINL, RNF207, RNF213, ROR2, RPA1, RPL23, RRP1B, RTL6, RUVBL1, SBK2, SCLY, SEC16A, SEC31B, SEMA4C, SFSWAP, SGTA, SH2B3, SH2D3A, SHANK3, SIK1, SKI, SLC12A7, SLC25A31, SLC2A4RG, SLC44A4, SLC45A4, SLC4A11, SLC6A19, SLC9A1, SLC9D1, SLCO4A1, SLIT1, SLX9, SMAD7, SNRNP70, SNX8, SP5, SP9, SPACA6, SRCIN1, SSH2, STAB1, STAC3, STK10, SYNJ2, SYT7, SYTL1, TANGO2, TBC1D22A, TBC1D24, TBCD, TECPR2, TEX261, TFAP2E, TFAP4, TFPI2, THAP3, TIGD3, TMCO4, TMEM185B, TMEM190, TMEM263, TMEM41A, TMPRSS9, TNFAIP2, TNRC18, TOLLIP, TONSL, TOP1MT, TOR4A, TPGS1, TRAP1, TRAPPC12, TRIB3, TRIM56, TRIM65, TRIO, TRRAP, TST, TTC38, TUBB6, UCKL1, ULK1, UNC13D, UNC93B1, UNKL, UPF1, USP36, USP40, USP7, UTS2R, VAC14, VEZF1, VPS37B, VPS52, WDR24, WDR27, WDR88, WDR90, WDR97, WNT3, WRAP73, XAB2, XXYLT1, YEATS2, YJEFN3, ZBED4, ZBTB42, ZC3H18, ZC3H3, ZFAND2A, ZFPM1, ZFTRAF1, ZFYVE28, ZNF354A, ZNF513, ZNF526, ZNF574, ZNF598, ZNF609, ZNF668, ZNF672, ZNF747, ZNF764, ZNF783, ZNF784, ZZZ3
